Paper: PMC8321734
Source: Rummagene, which extracts columns of genes from supplementary tables. Genes are given as human symbols even where the study used another organism, and not in the table's order.

Column: ECAM2021-9957459.nxml--Gene
Genes (6): CD86, GAPDH, IL10, IL1B, IL6, MRC1
